Paper: PMC6716937
Gene lists read by software from the paper's tables and supplementary files (Rummagene). Names were converted to human gene symbols, whatever the organism studied; row order is not kept.

Column: 13039_2019_451_MOESM1_ESM.xlsx-Table_S1-Unnamed_1
Caption: disease, hypertension, obesity, metabolic syndrome and type 2 diabetes mellitus (T2DM) in later life [**1**]  Table S2. Enrichment analysis of gene ontology for CNVs in gestational diabetes mellitus. Table S3. Enrichment analysis of gene ontology for CNVs in pregnancy-induced hypertension. Table S4. Enrichment analysis of gene ontology for CNVs in preterm prelabor rupture of membranes. (XLSX 66 kb)
Genes (680): AAAS, ABLIM3, ACKR5, ACVR1B, ACVRL1, ADGRV1, ADRB2, AFAP1L1, AGAP2, AGPAT5, AHDC1, AMHR2, ANGPT2, ANKHD1, ANKHD1-EIF4EBP3, ANKRD33, ANKRD42, ANKRD52, ANKUB1, ANXA11, AP3B2, APBB3, APOF, AQP2, AQP5, AQP6, ARAP3, ARHGAP26, ARHGAP9, ARHGEF10, ARHGEF25, ARHGEF37, ARID1A, ARSI, ASIC1, ATF1, ATF7, ATG101, ATP23, ATP5F1B, ATP5IF1, ATP5MC2, ATP7A, ATRX, AUNIP, AVIL, AVPR1A, B4GALNT1, BAZ2A, BCDIN3D, BEST3, BIN2, BLK, BLOC1S1, BNC1, BTBD1, C12orf56, C15orf40, C5orf46, C8orf48, C8orf74, CALCOCO1, CAMK2A, CAND1, CATSPER4, CBX5, CCDC81, CCDC83, CCDC89, CCDC90B, CCT2, CD14, CD164L2, CD52, CD63, CD74, CDHR1, CDK2, CDK4, CDX1, CELA1, CEP85, CERS5, CETN3, CHORDC1, CLDN23, CLN8, CLRN1, CNKSR1, CNOT2, CNPY2, CNTN6, COMMD2, COPZ1, COQ10A, COX14, COX7B, COXFA4L2, CPEB1, CPM, CPSF6, CREBZF, CRYBG2, CS, CSAD, CSF1R, CSMD1, CSNK1A1, CSRNP2, CTDSP2, CTNNA1, CTSB, CTSC, CXXC5, CYP27B1, CYSLTR1, CYSTM1, DAZAP2, DCD, DCTN2, DDIAS, DDIT3, DEFA1, DEFA1B, DEFA3, DEFA4, DEFA5, DEFA6, DEFB1, DEFB103A, DEFB103B, DEFB104A, DEFB104B, DEFB105A, DEFB105B, DEFB106A, DEFB106B, DEFB107A, DEFB107B, DEFB130A, DEFB134, DEFB135, DEFB136, DEFB4A, DEFB4B, DELE1, DGKA, DHDDS, DIAPH1, DIP2B, DLC1, DLG2, DLGAP2, DNAJC14, DNAJC18, DNAJC8, DND1, DPY19L2, DPYSL3, DTX3, DYDC1, DYDC2, DYRK2, ECSCR, EED, EEF1AKMT3, EIF2A, EIF4B, EIF4EBP3, EIF5AL1, ERBB3, ERI1, ERICH6, ESPL1, ESYT1, EXTL1, EYA3, FAABTP, FAIM2, FAM110D, FAM167A, FAM181B, FAM186A, FAM76A, FAM86B1, FAM86B2, FBXO38, FCHSD1, FCN3, FDFT1, FGF1, FGF16, FGR, FMNL3, FRS2, FSD2, FZD4, GALNT6, GATA4, GDF11, GHITM, GLI1, GLS2, GMEB1, GNPDA1, GNS, GPATCH3, GPD1, GPN2, GPR151, GPR15LG, GPR171, GPR3, GPR84, GRIP1, GRM5, GRPEL2, GRXCR2, GTSF1, HARS1, HARS2, HBEGF, HDAC3, HELB, HIGD1C, HIKESHI, HMGA2, HMGN2, HMGXB3, HMHB1, HNRNPA1, HOMER2, HOXC10, HOXC11, HOXC12, HOXC13, HOXC4, HOXC5, HOXC6, HOXC8, HOXC9, HSD17B6, HTR4, IFI6, IFNG, IGFBP6, IGIP, IK, IKZF4, IL17B, IL22, IL23A, IL26, INHBC, INHBE, IRAK3, ITGA5, ITGA7, ITGB7, JAKMIP2, KBTBD11, KCNMB4, KCTD16, KDF1, KICS2, KIF5A, KRT1, KRT18, KRT2, KRT3, KRT4, KRT5, KRT6A, KRT6B, KRT6C, KRT7, KRT71, KRT72, KRT73, KRT74, KRT75, KRT76, KRT77, KRT78, KRT79, KRT8, KRT80, KRT81, KRT82, KRT83, KRT84, KRT85, KRT86, LACRT, LARP4, LARS1, LEMD3, LETMD1, LGR5, LIMA1, LIN28A, LLPH, LONRF1, LRIG3, LRIT1, LRIT2, LRP1, LRRC10, LRRTM2, LYSMD3, LYZ, MAGEE1, MAGEE2, MAGT1, MAN1C1, MAP3K12, MAP3K6, MARCHF9, MARS1, MAT1A, MATR3, MBD6, MBLAC2, MCPH1, MDM2, ME3, MED12L, MED18, MEF2C, METTL1, MFHAS1, MINDY4B, MIP, MMP19, MON2, MSR1, MSRA, MSRB3, MTFR1L, MTMR9, MUCL1, MYG1, MYL6, MYL6B, MYO1A, MYOM2, MYRFL, MZB1, NAALAD2, NAB2, NABP2, NACA, NCKAP1L, NCKAP5L, NDFIP1, NDST1, NDUFA2, NEIL2, NEMP1, NEUROD4, NFE2, NOX4, NPFF, NR0B2, NR3C1, NR4A1, NRG2, NRG3, NUDC, NUP107, NUTM2B, NUTM2E, NXPH4, OR10A7, OR10P1, OR2AP1, OR6C1, OR6C2, OR6C3, OR6C4, OR6C6, OR6C65, OR6C68, OR6C70, OR6C74, OR6C75, OR6C76, OR9K2, ORMDL2, OS9, P2RY14, PA2G4, PAFAH2, PAIP2, PAN2, PAQR7, PBDC1, PCBP2, PCDH1, PCDH12, PCDHA1, PCDHA10, PCDHA11, PCDHA12, PCDHA13, PCDHA2, PCDHA3, PCDHA4, PCDHA5, PCDHA6, PCDHA7, PCDHA8, PCDHA9, PCDHAC1, PCDHAC2, PCDHB1, PCDHB10, PCDHB11, PCDHB12, PCDHB13, PCDHB14, PCDHB15, PCDHB2, PCDHB3, PCDHB4, PCDHB5, PCDHB6, PCDHB7, PCDHB8, PCDHGA1, PCDHGA10, PCDHGA11, PCDHGA12, PCDHGA2, PCDHGA3, PCDHGA4, PCDHGA5, PCDHGA6, PCDHGA7, PCDHGA8, PCDHGA9, PCDHGB1, PCDHGB2, PCDHGB3, PCDHGB4, PCDHGB6, PCDHGB7, PCDHGC3, PCDHGC4, PCDHGC5, PCF11, PCYOX1L, PDE1B, PDE6A, PDGFRB, PDIK1L, PFDN1, PFDN5, PFN2, PGAM4, PGK1, PHACTR4, PICALM, PIGV, PINX1, PIP4K2C, PLAC8L1, PLAC9, PMEL, POLR3G, POU4F3, POU6F1, PPARGC1B, PPIF, PPM1H, PPP1R1A, PPP1R3B, PPP1R8, PPP2R2B, PRCP, PRELID2, PRIM1, PROB1, PRPF40B, PRR13, PRR23D1, PRR23D2, PRSS23, PRSS55, PRXL2A, PSD2, PTAFR, PTGES3, PTPRB, PTPRR, PURA, PYM1, R3HDM2, RAB21, RAB30, RAB38, RAB3IP, RAB42, RAB5B, RACGAP1, RAMAC, RAP1B, RARG, RASSF3, RBM27, RBMS2, RCC1, RDH16, RDH5, RELL2, RNF13, RNF14, RNF41, RP1L1, RPA2, RPL41, RPS14, RPS17, RPS26, RPS6KA1, RTL3, RXYLT1, SARNP, SAXO6, SCGB3A2, SCN8A, SDR9C7, SELENON, SERP1, SESN2, SFN, SFTPA1, SFTPA2, SFTPD, SGCZ, SH2D4B, SH3BGRL3, SH3RF2, SH3TC2, SHMT2, SIAH2, SIL1, SLC11A2, SLC16A7, SLC23A1, SLC25A2, SLC26A2, SLC30A2, SLC35A4, SLC35E3, SLC35G5, SLC39A5, SLC4A8, SLC4A9, SLC61A1, SLC6A7, SLC9A1, SMAGP, SMARCC2, SMARCD1, SMPDL3B, SMUG1, SOAT2, SOX7, SP1, SP7, SPAG11A, SPAG11B, SPATA24, SPINK1, SPINK13, SPINK14, SPINK5, SPINK6, SPINK7, SPINK9, SPRY4, SPRYD3, SPRYD4, SRA1, SRGAP1, STAC3, STAT2, STAT6, STING1, STK32A, STMN1, STX12, SUOX, SYNPO, SYTL1, SYTL2, TAC3, TAF12, TAF7, TAF9B, TAFA2, TAMALIN, TARBP2, TBC1D15, TBC1D30, TBK1, TCERG1, TCOF1, TENT5B, TESPA1, TFCP2, THAP2, THEMIS2, TIGD6, TIMELESS, TM4SF1, TM4SF18, TM4SF4, TM6SF1, TMBIM4, TMBIM6, TMCO6, TMEM126A, TMEM126B, TMEM135, TMEM222, TMEM254, TMPRSS12, TMT1A, TMT1B, TNKS, TNS2, TPH2, TRHDE, TRIM49, TRIM49C, TRIM49D1, TRIM63, TRIM64B, TRIM77, TRMT9B, TRNAU1AP, TRNP1, TSC22D2, TSFM, TSPAN14, TSPAN31, TSPAN8, TUSC3, TYR, UBE2D2, UBXN11, USP15, USP17L2, WASF2, WDR55, WDTC1, WHAMM, WIF1, WWTR1, XKR6, XKR8, XPOT, YEATS4, YIPF5, ZBTB39, ZC3H10, ZCCHC24, ZDHHC18, ZFC3H1, ZMAT2, ZMIZ1, ZNF385A, ZNF593, ZNF683, ZNF705B, ZNF705D, ZNF705G, ZNF740

Column: 13039_2019_451_MOESM1_ESM.xlsx-Table_S1-Unnamed_2
Genes (682): AAAS, ABLIM3, ACKR5, ACVR1B, ACVRL1, ADGRV1, ADRB2, AFAP1L1, AGAP2, AGPAT5, AHDC1, AMHR2, ANGPT2, ANKHD1, ANKHD1-EIF4EBP3, ANKRD33, ANKRD42, ANKRD52, ANKUB1, ANXA11, AP3B2, APBB3, APOF, AQP2, AQP5, AQP6, ARAP3, ARHGAP26, ARHGAP9, ARHGEF10, ARHGEF25, ARHGEF37, ARID1A, ARSI, ASIC1, ATF1, ATF7, ATG101, ATP23, ATP5F1B, ATP5IF1, ATP5MC2, ATP7A, ATRX, AUNIP, AVIL, AVPR1A, B4GALNT1, BAZ2A, BCDIN3D, BEST3, BIN2, BLK, BLOC1S1, BNC1, BTBD1, C12orf56, C15orf40, C5orf46, C8orf48, C8orf74, CALCOCO1, CAMK2A, CAND1, CATSPER4, CBX5, CCDC81, CCDC83, CCDC89, CCDC90B, CCT2, CD14, CD164L2, CD52, CD63, CD74, CDHR1, CDK2, CDK4, CDX1, CELA1, CEP85, CERS5, CETN3, CHORDC1, CLDN23, CLN8, CLRN1, CNKSR1, CNOT2, CNPY2, CNTN6, COMMD2, COPZ1, COQ10A, COX14, COX7B, COXFA4L2, CPEB1, CPM, CPSF6, CREBZF, CRYBG2, CS, CSAD, CSF1R, CSMD1, CSNK1A1, CSRNP2, CTDSP2, CTNNA1, CTSB, CTSC, CXXC5, CYP27B1, CYSLTR1, CYSTM1, DAZAP2, DCD, DCTN2, DDIAS, DDIT3, DEFA1, DEFA1B, DEFA3, DEFA4, DEFA5, DEFA6, DEFB1, DEFB103A, DEFB103B, DEFB104A, DEFB104B, DEFB105A, DEFB105B, DEFB106A, DEFB106B, DEFB107A, DEFB107B, DEFB130A, DEFB134, DEFB135, DEFB136, DEFB4A, DEFB4B, DELE1, DGKA, DHDDS, DIAPH1, DIP2B, DLC1, DLG2, DLGAP2, DNAJC14, DNAJC18, DNAJC8, DND1, DPY19L2, DPYSL3, DTX3, DYDC1, DYDC2, DYRK2, ECSCR, EED, EEF1AKMT3, EIF2A, EIF4B, EIF4EBP3, EIF5AL1, ERBB3, ERI1, ERICH6, ESPL1, ESYT1, EXTL1, EYA3, FAABTP, FAIM2, FAM110D, FAM167A, FAM181B, FAM186A, FAM76A, FAM86B1, FAM86B2, FBXO38, FCHSD1, FCN3, FDFT1, FGF1, FGF16, FGR, FMNL3, FRS2, FSD2, FZD4, GALNT6, GATA4, GDF11, GHITM, GLI1, GLS2, GMEB1, GNPDA1, GNS, GOLGA6L19, GOLGA6L9, GPATCH3, GPD1, GPN2, GPR151, GPR15LG, GPR171, GPR3, GPR84, GRIP1, GRM5, GRPEL2, GRXCR2, GTSF1, HARS1, HARS2, HBEGF, HDAC3, HELB, HIGD1C, HIKESHI, HMGA2, HMGN2, HMGXB3, HMHB1, HNRNPA1, HOMER2, HOXC10, HOXC11, HOXC12, HOXC13, HOXC4, HOXC5, HOXC6, HOXC8, HOXC9, HSD17B6, HTR4, IFI6, IFNG, IGFBP6, IGIP, IK, IKZF4, IL17B, IL22, IL23A, IL26, INHBC, INHBE, IRAK3, ITGA5, ITGA7, ITGB7, JAKMIP2, KBTBD11, KCNMB4, KCTD16, KDF1, KICS2, KIF5A, KRT1, KRT18, KRT2, KRT3, KRT4, KRT5, KRT6A, KRT6B, KRT6C, KRT7, KRT71, KRT72, KRT73, KRT74, KRT75, KRT76, KRT77, KRT78, KRT79, KRT8, KRT80, KRT81, KRT82, KRT83, KRT84, KRT85, KRT86, LACRT, LARP4, LARS1, LEMD3, LETMD1, LGR5, LIMA1, LIN28A, LLPH, LONRF1, LRIG3, LRIT1, LRIT2, LRP1, LRRC10, LRRTM2, LYSMD3, LYZ, MAGEE1, MAGEE2, MAGT1, MAN1C1, MAP3K12, MAP3K6, MARCHF9, MAT1A, MATR3, MBD6, MBLAC2, MCPH1, MDM2, ME3, MED12L, MED18, MEF2C, METTL1, MFHAS1, MINDY4B, MIP, MMP19, MON2, MSR1, MSRA, MSRB3, MTFR1L, MTMR9, MUCL1, MYG1, MYL6, MYL6B, MYO1A, MYOM2, MYRFL, MZB1, NAALAD2, NAB2, NABP2, NACA, NCKAP1L, NCKAP5L, NDFIP1, NDST1, NDUFA2, NEIL2, NEMP1, NEUROD4, NFE2, NOX4, NPFF, NR0B2, NR3C1, NR4A1, NRG2, NRG3, NUDC, NUP107, NUTM2B, NUTM2E, NXPH4, OR10A7, OR10P1, OR2AP1, OR6C1, OR6C2, OR6C3, OR6C4, OR6C6, OR6C65, OR6C68, OR6C70, OR6C74, OR6C75, OR6C76, OR9K2, ORMDL2, OS9, P2RY14, PA2G4, PAFAH2, PAIP2, PAN2, PAQR7, PBDC1, PCBP2, PCDH1, PCDH12, PCDHA1, PCDHA10, PCDHA11, PCDHA12, PCDHA13, PCDHA2, PCDHA3, PCDHA4, PCDHA5, PCDHA6, PCDHA7, PCDHA8, PCDHA9, PCDHAC1, PCDHAC2, PCDHB1, PCDHB10, PCDHB11, PCDHB12, PCDHB13, PCDHB14, PCDHB15, PCDHB16, PCDHB2, PCDHB3, PCDHB4, PCDHB5, PCDHB6, PCDHB7, PCDHB8, PCDHGA1, PCDHGA10, PCDHGA11, PCDHGA12, PCDHGA2, PCDHGA3, PCDHGA4, PCDHGA5, PCDHGA6, PCDHGA7, PCDHGA8, PCDHGA9, PCDHGB1, PCDHGB2, PCDHGB3, PCDHGB4, PCDHGB6, PCDHGB7, PCDHGC3, PCDHGC4, PCDHGC5, PCF11, PCYOX1L, PDE1B, PDE6A, PDGFRB, PDIK1L, PFDN1, PFDN5, PFN2, PGAM4, PGK1, PHACTR4, PICALM, PIGV, PINX1, PIP4K2C, PLAC8L1, PLAC9, PMEL, POLR3G, POU4F3, POU6F1, PPARGC1B, PPIF, PPM1H, PPP1R1A, PPP1R3B, PPP1R8, PPP2R2B, PRCP, PRELID2, PRIM1, PROB1, PRPF40B, PRR13, PRR23D1, PRR23D2, PRSS23, PRSS55, PRXL2A, PSD2, PTAFR, PTGES3, PTPRB, PTPRR, PURA, PYM1, R3HDM2, RAB21, RAB30, RAB38, RAB3IP, RAB42, RAB5B, RACGAP1, RAMAC, RAP1B, RARG, RASSF3, RBM27, RBMS2, RCC1, RDH16, RDH5, RELL2, RNF13, RNF14, RNF41, RP1L1, RPA2, RPL41, RPS14, RPS17, RPS26, RPS6KA1, RTL3, RXYLT1, SARNP, SAXO6, SCGB3A2, SCN8A, SDR9C7, SELENON, SERP1, SESN2, SFN, SFTPA1, SFTPA2, SFTPD, SGCZ, SH2D4B, SH3BGRL3, SH3RF2, SH3TC2, SHMT2, SIAH2, SIL1, SLC11A2, SLC16A7, SLC23A1, SLC25A2, SLC26A2, SLC30A2, SLC35A4, SLC35E3, SLC35G5, SLC39A5, SLC4A8, SLC4A9, SLC61A1, SLC6A7, SLC9A1, SMAGP, SMARCC2, SMARCD1, SMPDL3B, SMUG1, SOAT2, SOX7, SP1, SP7, SPAG11A, SPAG11B, SPATA24, SPINK1, SPINK13, SPINK14, SPINK5, SPINK6, SPINK7, SPINK9, SPRY4, SPRYD3, SPRYD4, SRA1, SRGAP1, STAC3, STAT2, STAT6, STING1, STK32A, STMN1, STX12, SUOX, SYNPO, SYTL1, SYTL2, TAC3, TAF12, TAF7, TAF9B, TAFA2, TAMALIN, TARBP2, TBC1D15, TBC1D30, TBK1, TCERG1, TCOF1, TENT5B, TESPA1, TFCP2, THAP2, THEMIS2, TIGD6, TIMELESS, TM4SF1, TM4SF18, TM4SF4, TM6SF1, TMBIM4, TMBIM6, TMCO6, TMEM126A, TMEM126B, TMEM135, TMEM222, TMEM254, TMPRSS12, TMT1A, TMT1B, TNKS, TNS2, TPH2, TRHDE, TRIM49, TRIM49C, TRIM49D1, TRIM63, TRIM64B, TRIM77, TRMT9B, TRNAU1AP, TRNP1, TSC22D2, TSFM, TSPAN14, TSPAN31, TSPAN8, TUSC3, TYR, UBE2D2, UBXN11, USP15, USP17L2, WASF2, WDR55, WDTC1, WHAMM, WIF1, WWTR1, XKR6, XKR8, XPOT, YEATS4, YIPF5, ZBTB39, ZC3H10, ZCCHC24, ZDHHC18, ZFC3H1, ZMAT2, ZMIZ1, ZNF385A, ZNF593, ZNF683, ZNF705B, ZNF705D, ZNF705G, ZNF740
